Paper: PMC4719542
Source: Rummagene, which extracts columns of genes from supplementary tables. Genes are given as human symbols even where the study used another organism, and not in the table's order.

Column: 12967_2016_Article_774.nxml--Protein
Caption: prevalent amongst the control with a p value <0.05. These proteins are listed Table **4**  Proteins preferential to either HFpEF or control groupsProteins preferentially found in HFpEF groupSAA2SAA1PHF3RGPD5RGPD8YMEL1FHR2RGPD3CG010RRBP1ZNF79DCNL5RECQ1PERQ2MBD5GPCP1NOL10LBPAFF1SOX30DCP1AAN20BTCOFMEN1S10A8Proteins preferentially found in control groupMY15BASXL3CC020TEKT1SEP10LMNB2ZN469PARINOP2FIGL2MCTS1TANC2HEM0PRP6TACC2SMC3GTF2ICI084CCSCOX6CINT11DCLK1SSH1PJA1BRK1UBP44PLCG2IGS22RPGFLCN070TRI35TOPB1R3HD4ABRZN441ZN451DCE2RAB31PDE3ATRPM2C163BCA094RSBN1GRM8KLHL7SHAN3TTI1FMO4RARBUTYSLKRB39BRB43LRAB4BRAB12RAB43RAB30GRM7ZNF67FAKD5ZNF98MFSD9RECKAL1A3VP37CZN492VPS29HNRCLDHRS7BRD8IF2PGDPD3SYSCNEK9
Genes (61): MCTS1, PARPBP, RSBN1, SSH1, LBP, RAB30, PHF3, TTI1, SOX30, RGPD8, RAB43, GIGYF2, TANC2, CFHR2, COX6C, TACC2, UTY, SAA1, RAB4B, PJA1, BRD8, NOP2, DCP1A, PDE3A, GDPD3, TEKT1, RGPD3, DCUN1D5, SLK, RAB12, ABR, SLC67A2, ASXL3, FMO4, TRPM2, LMNB2, GRM7, INTS11, KLHL7, ZNF98, GRM8, DHRS7, CCS, RRBP1, RAB31, SAA2, PLCG2, NOL10, VPS29, MEN1, RGPD5, SMC3, DCLK1, GTF2I, ZNF79, RECK, RARB, BRK1, NEK9, AFF1, MBD5
